Paper: PMC12118864 (part 10 of 10)
Source: Rummagene, which extracts columns of genes from supplementary tables. Genes are given as human symbols even where the study used another organism, and not in the table's order.

Column: pone.0314125.s001.xlsx-Peppermint-phenylacetic_acid
Genes (97): TRPM8, DUSP3, CES1, CES2, CA4, AKR1C3, F2, HDAC7, SLC6A4, CSNK2A2, ENPEP, HTR2C, YWHAG, PPARA, SLC16A1, FEN1, KCNN4, ESR2, PTGDR, ACE, SIGMAR1, HCAR2, CHRM4, FOLH1, KDM2A, ESR1, CHRM3, HDAC5, HDAC6, MGLL, PTPN1, SLC22A6, AKR1B1, PTPRC, ANPEP, CAPN1, HDAC4, PAM, CA5B, HSP90AA1, AHR, CA14, KMO, KDM6B, CXCL8, CNR2, SRD5A2, DAO, CHRM1, HDAC9, PSEN2, MAOB, CA13, PTGS2, CSNK2A1, KDM4C, EGLN3, CA3, PTGDR2, CACNA2D1, HSD11B1, CA5A, AKR1C1, ACHE, CPN1, TBXAS1, SLC6A3, CAD, NOTUM, PTPN2, HDAC2, MAOA, PTGS1, FAAH, HSD17B3, SLC7A11, REN, FDPS, HTR2B, CDC25A, CAPN2, LCK, CA2, PIM1, CHRNA7, BCHE, BBOX1, GRM1, CA1, SLC6A2, RNPEP, CA7, CNR1, HDAC3, CHRM2, FYN, FABP1

Column: pone.0314125.s001.xlsx-Peppermint-2-ethyl-4_5-dimethylphenol
Genes (94): CYP19A1, AURKA, ESR1, MCL1, LDHB, CA4, GAPDH, ALOX12, BCL2, PTGS1, RORC, SLC6A4, PTK6, HDAC3, HTR2C, IDO1, SLC6A3, EPHX2, AR, PGR, GPR84, DRD3, CCR2, MAPK10, CDK2, DRD5, ADRB3, PRKCA, NISCH, HRH4, TRPA1, SLC6A2, BRAF, ALB, JAK1, CHEK1, ADRB2, ALPL, CYP26B1, BRD1, HDAC8, CES1, CTSK, HTR2B, CTSL, CTSS, CHRM1, HDAC11, BCL2L1, HDAC6, FLT3, TNNI3K, BRPF1, DAO, HSD17B1, DUSP3, ESR2, HDAC10, CHRM2, MAPK8, TUBB1, GPR55, ASAH1, NOS1, CYP11B1, NOS3, MAP2, HSD11B1, MAPK9, CYP26A1, GSK3B, QPCT, JAK2, ADRB1, PARP1, MC4R, KCNMA1, HDAC1, MAPT, CA2, LDHA, JAK3, POLB, GPR18, LTB4R, ESRRG, KDR, CXCR2, CNR1, CRHR1, CD38, SIRT2, FGFR1, AKT1

Column: pone.0314125.s001.xlsx-Peppermint-Methyl_chavicolf
Genes (93): ESR1, CTSL, CA2, IGF1R, CA7, CHEK1, RGS4, PDE5A, JAK3, GRM2, CA5B, JAK2, PDE9A, GRM5, PRKCA, CALM1, CREBBP, ESRRG, PRKDC, BCHE, CA13, NOS1, SIRT2, ABAT, ALOX15, TNKS, PARP10, NOS3, ALDH5A1, NUDT1, KDR, NAT1, MAOB, P2RX7, LTA4H, HSD17B3, TNKS2, ADH1B, ADH1C, PDE7A, HMOX1, SLC6A4, AURKA, AR, CA3, MPO, JAK1, ACE, TGM2, NQO1, TYK2, HDAC8, ADH1A, ALOX12, XPO1, KAT2B, USP13, HTT, GSR, MMP13, TERT, MMP8, NAMPT, MST1R, ACHE, MGLL, GABRB3, GRM4, USP10, MMP1, LIPE, ALOX5, MALT1, TPO, LRRK2, CTSK, BRPF1, CYP11B1, CDC7, FLT3, EPHX1, CYP2A6, CYP11B2, BRD9, SRD5A1, CCNB3, PARP1, NOS2, KCNK2, MET, TYMS, HPGDS, QPCT

Column: pone.0314125.s001.xlsx-Peppermint-Terpinyl_acetatec
Genes (93): VCAM1, PTGES, SERPINA6, TGFBR1, ELANE, ALDH2, CA1, TBXA2R, LIPE, NLRP3, CREBBP, TAAR1, ADRA1D, ADRA2B, SQLE, ADRA2C, IDO1, CYP11B1, CES2, EPAS1, SLC6A3, HRH3, NR1I2, CTSL, ADRA2A, CTSB, CEL, HSD11B2, HSD17B3, PRKDC, GRM4, SELE, HMGCR, HRH4, CTRB1, CYP2C19, PTPN1, CTSH, HSD17B2, ADRA1A, QPCT, AR, CYP17A1, CA2, PLA2G6, HSP90AB1, FLT3, CCR1, PDE10A, EGFR, GPR55, P2RX7, CCR5, FAAH, ALDH3A1, XPO1, CCR8, ATP12A, HTT, MAPK14, HIF1A, AKR1C1, TNKS2, SHBG, HSD11B1, TLR8, EPHX1, PRSS1, ICAM1, CTRC, CTSK, KCNK2, TAS2R31, CNR1, ADORA2A, GRM5, TBXAS1, LSS, AKR1C2, F2, PTGS2, CHRNA4, CYP19A1, PTPN2, MGLL, CYP11B2, ABCC1, MET, TRPA1, PDE7A, PLA2G2A, CYP2A6, ABCG2

Column: pone.0314125.s001.xlsx-Peppermint-Carveol
Genes (96): SRD5A2, UTS2R, PRKDC, SLC6A4, EIF2AK1, PTGFR, HSD17B2, SIGMAR1, HMOX1, EGFR, AR, CA1, RPS6KA5, TNNC1, NOS1, SPHK2, ACP3, NPC1L1, MTNR1B, AKR1C3, JAK2, PTGDR, SREBF2, BRD3, PPARD, PTK2, BCHE, P2RX7, MDM2, SLC6A3, TOP1, CYP17A1, IGF1R, AOC3, LTA4H, ESR2, KMT5A, CYP11B2, SLC6A2, DRD2, STK26, ADRA1A, SQLE, CHRM3, FGFR1, BRD2, SPHK1, RORA, SHBG, CA4, MAPK8, DHODH, PTPN1, BRD4, CASP1, NR1I3, AURKA, CHRM2, STK3, CYP19A1, ACHE, CYP11B1, NR3C1, KCNA5, AKR1B1, CYP2C19, TRPV3, CHRM4, ADRA2C, PIM1, SCN9A, NR1H3, ABCC9, TYK2, TYMS, CA2, CHRM5, HRH4, TRPM8, ESR1, LRRK2, PTAFR, ELANE, PARP1, INSR, KDR, JAK3, MTNR1A, HRH3, CHRM1, LTB4R, JAK1, CYP51A1, LIPA, SCN5A, PIM3

Column: pone.0314125.s001.xlsx-Peppermint-Carvone
Genes (97): NR1I2, ADH1A, AR, RORA, P2RX7, CHRM4, MMP1, GRM5, NR3C2, CTSC, NR3C1, CHEK1, SLC6A3, CHRNA7, ADH1B, MPO, BACE1, CTSL, PIN1, SERPINA6, ALOX5, PPARA, HTR7, IMPDH2, CYP11B2, SIRT2, CYP19A1, CHRM1, GLI2, PTGES, SIGMAR1, GSR, PDE7A, FLT3, CA2, PTPRC, NQO2, HSD11B2, FABP1, EPHX1, CHRM3, CYP17A1, HSD17B3, DRD4, ACE, TDO2, PTPN2, MMP13, PARP1, CA4, ADH4, PGR, CYP11B1, CA5A, ACHE, SHBG, SLC5A7, HMOX1, PTPN1, CHRM5, TBXAS1, CHRNA3, DRD2, AKR1B10, TYMS, HPGDS, MPI, MTNR1A, HSD11B1, GLI1, MAPK3, ESR1, AHR, MAOB, METAP1, CYP2A6, CTSD, FAAH, NR1I3, CCR5, NPC1L1, PTPN11, MAOA, PRKCH, NR1H3, BRD9, TRPA1, CA1, NOS2, SRD5A2, SRD5A1, ESR2, NQO1, ADH1C, CTSK, CTSB, PARP10

Column: pone.0314125.s001.xlsx-Peppermint-Isobornyl_acetate
Genes (98): IDO1, HSD17B2, ALOX5, NR3C1, NR1H3, CA4, POLA1, CA2, PTGS2, GRM5, OPRD1, CYP51A1, KCNA5, PABPC1, PIK3CA, CNR2, BRD2, SERPINA6, MTNR1A, PRKCQ, PIM1, CDK8, ADRA1A, CYP19A1, AR, AKR1B10, NPY5R, SLC6A3, UGT2B7, SCN9A, ADORA2A, EPHX2, ICMT, GPBAR1, MMP13, EIF2AK1, NQO2, CA1, CYP11B2, BRD4, HSD11B1, JAK3, PRKCD, GABBR1, HSD17B3, TRPV3, NR1H4, CDC25B, CYP11B1, CTSS, SIGMAR1, CLK4, PIK3CB, PER2, ABHD6, PGR, CHRM3, PIM2, SHBG, LRRK2, POLB, TRPM8, PIK3CD, MTNR1B, CHRM1, ESR2, VDR, NR1I3, ESR1, OPRK1, PRKDC, BRD3, KDR, SLC10A2, LIPE, HRH3, LIPA, NPC1L1, CDC25A, G6PD, SCN5A, AVPR1A, PARP1, NR4A1, MAPK8, SHH, CNR1, HIF1A, JAK1, TRPV1, OXTR, JAK2, P2RX7, ADORA3, CYP17A1, PLA2G7, NR3C2, SLC18A3
